Paper: PMC8416334
Source: Rummagene, which extracts columns of genes from supplementary tables. Genes are given as human symbols even where the study used another organism, and not in the table's order.

Column: ijgm-14-5051.nxml--Symbol
Caption: Cox regression analysis. Ultimately, the prognostic model was identified and consisted of five genes (**Table 1**)  Five Genes Identified from Cox Regression Analysis in the Training SetARID5ACLEC2BMICAL1MZB1RAPGEF1
Genes (5): CLEC2B, MICAL1, MZB1, RAPGEF1, ARID5A
